Paper: PMC6883976
Gene lists read by software from the paper's tables and supplementary files (Rummagene). Names were converted to human gene symbols, whatever the organism studied; row order is not kept.

Column: molce-42-763.nxml--Primer
Caption: Taq (Roche) according to the manufacturers’ instructions. Sequences of the primers are listed in **Table 1**  Primers used for qPCRHIF1AVEGFRUNX2GAPDHALPOCNCOL1
Genes (5): BGLAP HIF1A GAPDH RUNX2 VEGFA
